Gene lists read by software from the paper's tables and supplementary files (Rummagene). Names were converted to human gene symbols, whatever the organism studied; row order is not kept.

Genes (36): TLDC2 LRRC7 ATXN1 FGD5 H2BW1 GPR153 FHOD1 PTPN5 TFAP2B ALKBH3 RAB7A PMP22 PACC1 VSTM2A ERBB4 JRK DIS3L2 MIA3 RBM18 ADAM23 GPR132 PHF20L1 CYTH2 MAGI2 CETN1 TGM3 DIDO1 OSTC GINS4 IGF2BP3 RAB3B XYLT1 SRSF2 EIF3F HEXIM1 SUCO
Column: 41598_2024_80592_MOESM3_ESM.docx-0-Gene_Symbol

Paper: PMC11582641
